Paper: PMC12669701
Gene lists read by software from the paper's tables and supplementary files (Rummagene). Names were converted to human gene symbols, whatever the organism studied; row order is not kept.

Column: 41431_2025_1833_MOESM2_ESM.xlsx-Sheet_1_-_Retinal_disorders-Retinal_disorders
Genes (402): IQCB1 ABCC6 TYRP1 SLC45A2 C3 SLC38A8 PRPF4 CNNM4 CPLANE1 RIMS1 CLN3 CA4 PCARE MT-ND1 IFT54 AIRE LRIT3 MMACHC LZTFL1 CYP4V2 SLC25A46 IRX5 SPTLC1 HK1 STRA6 SLC6A6 IFT27 COQ2 SLC7A14 NEK2 POMZP3 COL18A1 BBS7 PRCD RP1 PRPF3 CTNNB1 DHDDS IMPG1 RPGRIP1 CEP290 PNPLA6 GNAT2 EYS WASF3 CFAP410 RD3 BCOR PDE6C CERKL KIF11 COL11A1 OFD1 TTC8 COQ4 PHYH PDE6G FSCN2 CTSD ATF6 SRD5A3 ALDH3A2 PRDM13 RGS9 PANK2 HKDC1 FOXE3 TUBB4B POMGNT1 PEX1 PRTFDC1 TRIM32 CLRN1 PCYT1A PPT1 KIZ MVK CIB2 DTHD1 PEX7 GARIN4 ELOVL4 UBAP1L BBS12 KIF7 IDH3A GPR179 NDP IFT140 VPS13B KIF3B AHI1 POMT1 LRMDA BBS5 IFT172 COL4A1 SPG7 RBP4 EXOSC2 ABHD12 TLCD3B BBS10 KCNV2 FREM1 KIAA1549 ERCC6 ATP13A2 WDR19 CYP27A1 DHX38 USH1C RHO VAX1 PDE6B NAALADL1 CWC27 IRX6 AIPL1 BBS9 PCDH15 SEMA4A NYX TUBGCP6 MFN2 PAX6 CHM BBS1 UNC119 TEAD1 CTNNA1 GNPTG CDH3 CABP4 PAK2 GRK1 ALPK1 MT-ATP6 PRPF6 GRIP1 CSPP1 ZNF423 CNGA3 PDE6H SLC24A5 PLA2G5 RB1 IFT81 HTRA1 SCAPER BBIP1 RS1 WT1 RP9 TRNT1 ATXN7 GUCA1B MSTO1 BMP4 CEP164 TMEM237 ALMS1 LIG3 LRP2 ADIPOR1 CROCC TTC21B P3H2 SNRNP200 MYO7A CCZ1B NMNAT1 LAMA1 PRPF31 CEP250 ABCA4 ARMS2 REEP6 RIMS2 CAPN5 MKKS CFH OPA3 TTLL5 LRP1 RPGRIP1L SSBP1 KLHL7 COL9A1 TINF2 SOX2 KCNJ13 USH1G TUB CLN5 KCTD7 CDH23 ARSG TSPAN12 ARHGEF18 EFEMP1 GRN NUMB DMD IMPDH1 SDCCAG8 GNPTAB NPHP4 IMPG2 TMEM67 FRMD7 NPHP3 OTX2 B3GLCT ATOH7 COQ5 ITIH2 ELOVL1 IFT74 COL11A2 CACNA2D4 ARL6 LRP5 INPP5E PGK1 RBP3 COL9A2 MTTP NR2F1 NEUROD1 PDE6A PLK4 PITPNM3 PAX2 TCTN1 SPATA7 MFRP PLD4 PRPS1 CDHR1 C1QTNF5 CEP19 OPN1SW GRM6 TYR BBS4 NR2E3 ACO2 PRPF8 ADGRA3 AFG3L2 TMEM126A TIMP3 CYP1B1 LRAT CNGB1 PEX6 ADAMTS18 MT-ND6 TMEM231 OAT BBS2 FAM161A BEST1 CC2D2A AMN AHR OCA2 CRB1 CNGB3 ARL13B HARS1 MYOC PDSS1 IFT38 RPE65 GNAT1 TMEM216 IKBKG ARL2BP POC1B MED12 ADAM9 ASRGL1 SPTLC2 DRAM2 RP1L1 MERTK CACNA1F PITX3 MAPKAPK3 SLC24A1 TOPORS TEX28 AGBL5 CTSF CTC1 TPP1 RDH12 ZFYVE26 CUBN AMACR OPN1LW RTN4IP1 AP3B2 EMC1 MTRFR PODNL1 TMEM218 USP45 FOXI2 RLBP1 OPA1 ACBD5 FRAS1 SAG TULP1 INVS GUCY2D SPP2 CEP78 VCAN HCCS SMOC1 CNGA1 MKS1 FLVCR1 RP2 TCTN3 IDH3B CFAP418 ROM1 RCBTB1 TUBGCP4 TTPA FBLN5 PDAP1 WFS1 DYNC2H1 TIMM8A CLN6 FZD4 FREM2 GUCA1A CFB ZPR1 ERCC8 TRPM1 ZNF513 ESPN MT-ND4 RDH11 FOXC1 C2 RGR RAX2 RAB28 COL2A1 ADGRV1 PITX2 CRX CCT2 PROM1 NPHP1 GP1BA MFSD8 GNB3 NRL OR2M7 GDF6 RDH5 WDPCP SAMD11 USH2A SLC37A3 CLCC1 HGSNAT NBAS ARL3 HMX1 POC5 FUT5 PRPH2 GPR143 VSX2 LCA5 TREX1 CLN8 PEX2 RGS9BP WHRN MAK PDZD7 ZNF408 JAG1 HMCN1 CYP2R1 OPN1MW RPGR CEP41 TCTN2 ITM2B

Column: 41431_2025_1833_MOESM3_ESM.xlsx-Supplementary_Table_1-Gene
Genes (65): KLHL7 BBS2 COL18A1 PDE6B CFH RP1L1 ALMS1 USH2A RS1 RCBTB1 ZNF408 PRPF31 RLBP1 NR2E3 CYP4V2 CACNA2D4 PRPH2 NRL PDE6A PAX6 TULP1 RDH12 SNRNP200 MYO7A RP2 CLN3 CFAP410 PEX6 REEP6 CNGA1 TOPORS ABCA4 CRB1 MKKS RPGRIP1 CEP290 TTLL5 COL2A1 IFT140 EYS BBS10 PROM1 ARL6 CNGB3 RPGR BEST1 RHO ADGRV1 GUCY2D FAM161A MFSD8 SLC24A1 SPATA7 ABCC6 MT-ATP6 CNGA3 CRX PRPF3 PCDH15 CHM IMPDH1 IMPG2 HK1 RP1 WDR19
